Paper: PMC2697991
Gene lists read by software from the paper's tables and supplementary files (Rummagene). Names were converted to human gene symbols, whatever the organism studied; row order is not kept.

Column: 1471-2202-10-50.nxml--Gene
Caption: prior to use by making a serial dilution of a single cDNA sample (range 1–10**3**)  Details of qPCR and genotyping assay primers and conditionsTPH1TPH25-HT2A5-HT2C5-HTTGAPDHUBCSDHA
Genes (5): SDHA, UBC, TPH1, TPH2, GAPDH
